Paper: PMC4317900
Gene lists read by software from the paper's tables and supplementary files (Rummagene). Names were converted to human gene symbols, whatever the organism studied; row order is not kept.

Column: cas0105-0623.nxml--Gene
Caption: associated with MLN that occur frequently (>20%) in and substantially specific to disease subtypes (Table**1**)  Disease–specific mutations in mature lymphoid neoplasmsBRAFMYD88RHOASTAT3JAK3NOTCH2ID3
Genes (7): BRAF, ID3, RHOA, STAT3, MYD88, NOTCH2, JAK3
